Paper: PMC6270587
Gene lists read by software from the paper's tables and supplementary files (Rummagene). Names were converted to human gene symbols, whatever the organism studied; row order is not kept.

Column: molecules-18-01693.nxml--Compound
Caption: obtained as follows (Figure 2B). The IC50 of VC and C1–7 were listed in **Table 2**  IC50 values for DPPH and OH· clearance of hydroxyl-substituted chalconesC1C2C3C4C5C6C7Vit C
Genes (6): C6 C4A C3 C5 C2 C7
